Gene lists read by software from the paper's tables and supplementary files (Rummagene). Names were converted to human gene symbols, whatever the organism studied; row order is not kept.

Genes (4): EXOSC9 EXOSC10 EXOSC2 EXOSC8
Column: 1471-2342-12-26.nxml--3D_MEDIC_Patients
Caption: slices of all the intervertebral disk volumes in this study. Tables 3, 4 and **5**  Mean 2D DSC and standard deviation for the mid-sagittal and lateral slices for 3D FISP images of nine patientsp1p2p3p4p5p6p7p8p9

Paper: PMC3443448
